Gene lists read by software from the paper's tables and supplementary files (Rummagene). Names were converted to human gene symbols, whatever the organism studied; row order is not kept.

Genes (23): ALOX12 CD81 EIF2AK3 FFAR4 GDF3 GPNMB ITPR1 LEPR OR4M1 OXCT1 PAX6 PGRMC2 PPARGC1A PRKCE RIPK1 SLC25A5 STUB1 TBK1 TGFB2 TREM2 TXNIP VDAC1 ZMPSTE24
Column: v1.xml-Table_1-Gene

Genes (51): ALOX12 ATG16L1 BRD7 BRD9 C3 CD81 CERS6 CPT1A EIF2AK3 ELOVL6 FFAR4 FOXK1 FOXK2 FOXO1 GDF3 GPNMB GSK3A GSK3B HAS2 HAS3 HRAS ITPR1 KRAS LEPR LIPE MFF MLXIPL NRAS OR4M1 OXCT1 PAX6 PGRMC2 PIK3CA PIK3CB PIK3CD PIK3CG PPARGC1A PRKCE PTEN RIPK1 SIN3A SLC25A20 SLC25A5 STUB1 TBK1 TGFB2 TREM2 TXNIP VDAC1 VDR ZMPSTE24
Column: v1.xml-Table_2-Gene

Paper: PMC9166611
